Source: Rummagene, which extracts columns of genes from supplementary tables. Genes are given as human symbols even where the study used another organism, and not in the table's order.

Genes (138): AAK1 ABCF3 ABR ACACA ACTN1 ACTN4 AFAP1 AGFG1 AHCY ALMS1 ASAP2 BAG3 BCAR1 CALD1 CCP110 CCT6A CD2AP CDC37 CDV3 CEP41 CEP85 CEP97 CHMP7 CLINT1 CNN2 CNN3 COPB2 CSDE1 CYLD DAB2 DAPK3 DBNL DCTN1 DDX3X DOCK7 EFL1 EHD1 EIF2A EPN1 EPS15 ERBIN EXOC4 FGD4 FLNA FLNB FLNC FN1 FOXO3 GFPT1 GGH GSDME HAUS6 IGBP1 INPPL1 IST1 ITPRID2 KANK2 KIAA1217 KIF11 KIF5B KTN1 LARP1 LASP1 LIMA1 LMCD1 LMO7 LMOD1 LPP LRCH1 LUZP1 MAP1A MAP1B MAP4 MAP9 MPRIP MYH9 MYLK MYO1E NDC80 NDE1 NEDD1 NEK9 NEXN NUMBL OFD1 PALLD PALM2AKAP2 PALMD PARVA PAWR PCCA PCM1 PIBF1 PKN1 PPME1 PPP1R12A PPP1R13L PPP6R1 PPP6R2 PPP6R3 RAI14 RAPH1 REPS1 RIPK1 RPAP3 SEPTIN7 SEPTIN9 SMTN SNX9 SPART SPECC1 SPECC1L SPTBN1 STAT1 STAT2 STK38 STRN SVIL SYNJ2 SYNPO TACC2 TANK TES TFCP2 TGM2 TJP2 TLN1 TMOD3 TNS3 TPM2 TRIOBP TRIP6 TSPY8 TWF1 UBA1 XIAP ZMYM3 ZYX
Column: elife-55957-data1.xlsx-LUZP1-TurboID_1_fold_enriched-T_Entry
Caption: Identification of LUZP1 interactors by proximity proteomics

Genes (232): AAK1 ABCF3 ABLIM1 ABLIM3 ABR ACACA ACTN1 ACTN4 ACTR2 AFAP1 AFDN AGFG1 AHCY AHNAK ALMS1 ARFGAP1 ARFGAP2 ARHGAP29 ARHGAP35 ASAP2 ATP6V1A BAG3 BCAR1 CALD1 CAMSAP1 CAST CCDC102A CCDC50 CCDC85C CCDC9B CCP110 CCT6A CD2AP CDC37 CDV3 CEP131 CEP152 CEP170 CEP41 CEP85 CEP97 CHMP2B CHMP7 CIAPIN1 CLINT1 CNN2 CNN3 CNOT12 COL1A1 COPB2 CORO1C CSDE1 CTNNA1 CTTN CTTNBP2NL CYLD DAB2 DAPK3 DBN1 DBNL DCTN1 DDX3X DOCK7 DPYSL3 EFL1 EHD1 EIF2A EIF4B EIF4G2 EPB41L1 EPN1 EPS15 ERBIN ERC1 ERCC6L EXOC4 FBLIM1 FGD4 FILIP1L FLNA FLNB FLNC FN1 FOXO3 GFPT1 GGH GSDME GSPT1 HAUS6 HDLBP HSP90AB1 HSP90B1 HSPA1B HSPA8 HSPH1 IDH1 IGBP1 INCENP INPPL1 IST1 ITPRID2 KANK2 KIAA1217 KIAA1671 KIF11 KIF5B KTN1 LARP1 LASP1 LIMA1 LIMCH1 LMCD1 LMO7 LMOD1 LPP LRCH1 LUZP1 MAP1A MAP1B MAP4 MAP7D1 MAP7D3 MAP9 MARCKS MB21D2 MDH2 MPRIP MSN MYH9 MYLK MYO1E NACA NDC80 NDE1 NEDD1 NEK9 NEXN NUMBL OFD1 PALLD PALM2AKAP2 PALMD PARVA PAWR PC PCCA PCM1 PDLIM1 PDLIM3 PDLIM4 PDLIM5 PDLIM7 PHLDB1 PHLDB2 PIBF1 PICALM PKN1 PLBD1 PLEKHA5 PNP PPME1 PPP1R12A PPP1R13L PPP1R18 PPP1R9B PPP3CA PPP6R1 PPP6R2 PPP6R3 PTPN12 RABGAP1L RAI14 RAPH1 REPS1 RIPK1 RNF214 RPAP3 RPS6KA1 SEC16A SEC24B SEPTIN7 SEPTIN9 SH3KBP1 SHTN1 SIPA1L3 SIRT2 SLAIN2 SMTN SNX9 SORBS2 SPART SPATA2 SPATA7 SPECC1 SPECC1L SPTBN1 SRGAP1 STAT1 STAT2 STK38 STRN SVIL SYNC SYNJ2 SYNPO SYNPO2 TACC2 TANK TES TFCP2 TGM2 TJP2 TLN1 TMOD3 TNS1 TNS3 TPM2 TRIM25 TRIOBP TRIP6 TSPY8 TUBB3 TWF1 UBA1 UNC45A VCL XIAP ZC3H18 ZC3HAV1 ZMYM3 ZNF185 ZYX
Column: elife-55957-data1.xlsx-LUZP1-TurboID_1_fold_enriched-Gene_Name
Caption: Identification of LUZP1 interactors by proximity proteomics

Paper: PMC7363444
